Paper: PMC6258097
Gene lists read by software from the paper's tables and supplementary files (Rummagene). Names were converted to human gene symbols, whatever the organism studied; row order is not kept.

Column: BMRI2018-3591086.nxml--Unnamed_0
Caption: the endogenous reference gene GAPDH. The primer used for PCR amplification is reported in **Table 1**  Primer sequences used for ECS gene expression profilingNAPE-PLDFAAHDAGLαMAGLCB1CB2TRPV1GAPDH
Genes (5): FAAH, GAPDH, MGLL, NAPEPLD, TRPV1
